Source: Rummagene, which extracts columns of genes from supplementary tables. Genes are given as human symbols even where the study used another organism, and not in the table's order.

Genes (5): GAPDH, H2AC13, OXTR, SLC2A4, TBX2
Column: tcr-13-12-6645.nxml-Table_1-Gene

Paper: PMC11730697
